Gene lists read by software from the paper's tables and supplementary files (Rummagene). Names were converted to human gene symbols, whatever the organism studied; row order is not kept.

Genes (18): CHI3L2, CSTB, DDX17, ERAP2, GSTM1, GSTM2, HLA-DPB1, HSD17B12, IRF5, ITGB1BP1, PEX6, PPAT, PSPH, PYGB, RPL31, TMED10, UGT2B17, ZP3
Column: 1753-6561-1-S1-S87.nxml--Unnamed_0
Caption: next performed multipoint linkage analysis using the variance-components approach implemented in Merlin. We observed **1**  19 gene expression phenotypes with genome-wide significant linkage evidence after correcting for multiple testsGeneaLOC388796ZP3CHI3L2LRAPDDX17PSPHUGT2B17HLA-DPB1ITGB1BP1CSTBPPATIRF5PEX6RPL31PYGBHSD17B12GSTM1GSTM2TMED10

Paper: PMC2367464
